Paper: PMC4311377
Source: Rummagene, which extracts columns of genes from supplementary tables. Genes are given as human symbols even where the study used another organism, and not in the table's order.

Column: v1.xml-Table_2-Unnamed_0
Genes (7): MMP2, MMP7, MMP10, MMP9, MMP13, MMP8, MMP3
